Paper: PMC7546001
Gene lists read by software from the paper's tables and supplementary files (Rummagene). Names were converted to human gene symbols, whatever the organism studied; row order is not kept.

Column: thnov10p11444.nxml--Primer
Caption: **A**  List of primersGADPHForwardReversePCK2XBP1ERO1AEDEM1HRD1ATF6BIPCHOPHERPERDj4TXNIP
Genes (9): ATF6, DDIT3, EDEM1, ERO1A, HERPUD1, PCK2, SYVN1, TXNIP, XBP1
